Paper: PMC5415337
Source: Rummagene, which extracts columns of genes from supplementary tables. Genes are given as human symbols even where the study used another organism, and not in the table's order.

Column: 1602505_TableS2.xlsx-Gene_List-D1-D2
Caption: http://advances.sciencemag.org/cgi/content/full/3/5/e1602505/DC1
Genes (32): ALDH9A1, ANKIB1, CDK8, CNTN1, DCTN6, DYM, EAPP, GALNT2, GATAD2B, HIPK2, IDE, KATNIP, KLF9, LPP, MEOX2, OSBPL9, PIGL, POU2F1, PPP4R2, RASAL2, SH2D4B, SMN1, SMYD3, SOX5, SPRED1, SRBD1, TBCA, TBX3, UBE2H, USP34, ZBTB38, ZEB1

Column: 1602505_TableS2.xlsx-Gene_List-D1-D3; 1602505_TableS2.xlsx-D1-D3-Gene_Name
Caption: http://advances.sciencemag.org/cgi/content/full/3/5/e1602505/DC1
Genes (13): CDH18, DCTN6, MEOX2, MIF, NACA, NME2, PLXND1, RASAL2, S100A6, SMN1, SMYD3, SOX5, TGFBI

Column: 1602505_TableS2.xlsx-Gene_List-D2-D3; 1602505_TableS2.xlsx-D2-D3-Gene_Name
Caption: http://advances.sciencemag.org/cgi/content/full/3/5/e1602505/DC1
Genes (78): AATF, ACBD6, ALPK1, ARHGAP24, AUP1, B3GALT2, BNC2, CAMKMT, CDC42BPA, CDH2, CNTN3, COQ8A, DCTN6, EFNA5, EHBP1, EPHA3, ETV6, FASN, FBXW11, FYN, FZD1, GALNT11, GNAQ, GPC6, GPHN, GPR21, HSP90AA1, INKA2, JMJD1C, KDM4C, LMBR1, LRIF1, LRP1B, MAGEB2, MBNL2, MED1, MEF2C, MEOX2, MNMIP1, MREG, MYO3B, NOL11, NSMCE2, NUP210L, PDE4B, PDE4D, PFN2, PHC2, PPP1R12A, PPP1R17, PRKCA, PRRX1, PTPN14, RABGAP1, RASAL2, RASL11B, RBFOX2, RERE, RFLNB, RFX7, RNF13, RNF32, RPS6KA2, SHQ1, SMYD3, SND1, SNTB1, SOX5, SPRY4, STH, STK10, TENM3, TENM4, TOP2A, VPS37B, ZDHHC11, ZFAND3, ZNF536

Column: 1602505_TableS2.xlsx-Gene_List-D1-D2-D3
Caption: http://advances.sciencemag.org/cgi/content/full/3/5/e1602505/DC1
Genes (5): DCTN6, MEOX2, RASAL2, SMYD3, SOX5

Column: 1602505_TableS2.xlsx-D1-D2-Gene_Name
Caption: http://advances.sciencemag.org/cgi/content/full/3/5/e1602505/DC1
Genes (33): ALDH9A1, ANKIB1, CDK8, CNTN1, DCTN6, DYM, EAPP, GALNT2, GATAD2B, HIPK2, IDE, KATNIP, KLF9, KPNA1, LPP, MEOX2, OSBPL9, PIGL, POU2F1, PPP4R2, RASAL2, SH2D4B, SMN1, SMYD3, SOX5, SPRED1, SRBD1, TBCA, TBX3, UBE2H, USP34, ZBTB38, ZEB1

Column: 1602505_TableS2.xlsx-D1-D2-D3-Gene_Name; 1602505_TableS6.xlsx-Table_S6-Gene_Symbol; 1602505_TableS3.xlsx-Table_S3-Gene
Caption: http://advances.sciencemag.org/cgi/content/full/3/5/e1602505/DC1
Genes (6): DCTN6, MEOX2, RASAL2, SMYD3, SND1, SOX5
